Gene lists read by software from the paper's tables and supplementary files (Rummagene). Names were converted to human gene symbols, whatever the organism studied; row order is not kept.

Genes (12): CAB39L, CDADC1, CYSLTR2, EBPL, FNDC3A, KPNA3, MLNR, RCBTB1, SETDB2, SPMIP7, VWC2, ZPBP
Column: 41598_2023_37990_MOESM1_ESM.xlsx-Table_S3-Supplementary_Table_S3_-_Annotation_of_genes_mapped_in_eROHi
Caption: A total of 1699 ROH were identified in all 39 Tazy dogs (Supplementary Table **S1**)  Supplementary Tables

Genes (9): CAB39L, CDADC1, CYSLTR2, EBPL, KPNA3, MLNR, SETDB2, VWC2, ZPBP
Column: 41598_2023_37990_MOESM1_ESM.xlsx-Table_S4-Supplementary_Table_S4_-_Functional_annotation_of_genes_mapped_in_eROHi
Caption: A total of 1699 ROH were identified in all 39 Tazy dogs (Supplementary Table **S1**)  Supplementary Tables

Genes (10): CAB39L, CDADC1, EBPL, FNDC3A, KPNA3, MLNR, RCBTB1, SETDB2, VWC2, ZPBP
Column: 41598_2023_37990_MOESM1_ESM.xlsx-Table_S5-Unnamed_4
Caption: A total of 1699 ROH were identified in all 39 Tazy dogs (Supplementary Table **S1**)  Supplementary Tables

Paper: PMC10318078
